Paper: PMC9357023
Source: Rummagene, which extracts columns of genes from supplementary tables. Genes are given as human symbols even where the study used another organism, and not in the table's order.

Column: 41419_2022_5124_MOESM1_ESM.docx-0-Unnamed_0
Caption: part of the DUB module of the SAGA complex, USP22 regulates transcriptional elongation via H2AK**1**  Supplementary Information
Genes (35): AK4 BST2 CXCR4 DDX60 IFI27 IFI6 IFIH1 IFIT1 IFNA1 IFNA10 IFNA14 IFNA16 IFNA17 IFNA2 IFNA21 IFNA4 IFNA5 IFNA6 IFNA7 IFNA8 IFNB1 IFNL1 IRF9 ISG15 OAS2 OAS3 PARP9 RIGI SLFN5 STING1 TBP TGFB1 TGM2 USP18 USP22
